Paper: PMC6899787
Gene lists read by software from the paper's tables and supplementary files (Rummagene). Names were converted to human gene symbols, whatever the organism studied; row order is not kept.

Column: JBMR-34-1824-s002.xlsx-TableS12_ReverseMR-instruments-Unnamed_20
Caption: Additional Supporting Information may be found in the online version of this article  Click here for additional data file
Genes (44): SP7, MPP7, ANAPC1, ERC1, FUBP3, CCDC170, NME8, RSPO3, MIMS1, USF3, SMG6, SOX6, CDKAL1, STARD3NL, LIN7C, PKDCC, CTNNB1, DCDC1, DNM3, MBL2, SLC25A13, MARK3, KCNMA1, WNT16, MEF2C, LEKR1, GALNT3, MEPE, WNT4, HROB, CPN1, ZBTB40, INSIG2, SPTBN1, DHH, KLHL42, CPED1, IDUA, MAPT, ARHGAP1, SUPT3H, LRP5, WLS, RPS6KA5

Column: JBMR-34-1824-s002.xlsx-TableS18_eQTL-osteoblast-gene
Caption: Additional Supporting Information may be found in the online version of this article  Click here for additional data file
Genes (36): ZNF24, DEPTOR, EXT1, ZNF397, TDRP, FBXO25, TNFRSF11B, COLEC10, ENPP2, DSCC1, MAL2, NINJ2, RAD52, ELP2, SLC6A12, SLC6A13, ERICH1, DLGAP2, MAPRE2, SLC39A6, C18orf21, B4GALNT3, INO80C, WNK1, CCDC77, SAMD12, FHOD3, DTNA, RPRD1A, ZNF396, IQSEC3, GALNT1, TAF2, OR4F21, MOCOS, ZNF596
